Source: Rummagene, which extracts columns of genes from supplementary tables. Genes are given as human symbols even where the study used another organism, and not in the table's order.

Genes (69): RPL27A, GRID1, CSMD1, EBF1, SVIL, ARHGAP22, A4GALT, HS6ST3, DLGAP1, RUNX1, DSCAM, AGMO, NECAB2, AGO2, CDH12, UNC45B, COCH, INPP5A, CDH16, POU2AF1, RARB, SGCZ, NANOGP8, TNRC18, OPRM1, TARS3, SPART, PPP3CA, GEM, ZNF536, ROBO2, MFAP3, HDAC9, PNMA8A, CCZ1, SCARB2, CACNA2D1, RHCG, SLC12A6, CASZ1, TTC6, ATG10, MAML3, SGCD, NTRK3, EPAS1, SOWAHB, NAALADL2, ICE1, SHANK1, MAPKAP1, KCTD12, AARD, PLCB1, LRP1B, CRTC1, NEDD4L, ADCY10, NRCAM, BIK, GNG7, MRPS22, MTUS2, CNTNAP2, AKAP6, FAM135B, ZNF83, PMP22, EIF3L
Column: 41467_2023_44079_MOESM4_ESM.xlsx-S4_associations-Unnamed_5
Caption: (AWI-Gen)35,36, was used and DNA samples were genotyped with the H3Africa SNP array (Fig. **1**)  Supplementary Data 1-13

Genes (21): CORO2B, MRTFA, SRGAP3, AGMO, EPB41L4A, STK39, SGCZ, NKAIN2, MAPRE2, PDGFRA, TOX2, MALRD1, PACSIN1, CAMKMT, PPARA, PPP2R3A, TENT5A, LAMA1, CLMP, PRKN, ZDHHC11
Column: 41467_2023_44079_MOESM4_ESM.xlsx-S5_associations-Unnamed_5
Caption: (AWI-Gen)35,36, was used and DNA samples were genotyped with the H3Africa SNP array (Fig. **1**)  Supplementary Data 1-13

Genes (97): SGCD, DENND2B, DHX15, OPRM1, COCH, ADCY10, MAML3, SERPINE2, TARS3, LRP1B, ROBO2, DIABLO, SPART, MED12L, FAM135B, MFAP3, SPTSSB, CDH16, TMEM207, RUNX1, ARHGAP22, SGCZ, ZNF536, PFDN1, SAA4, SOWAHB, NTRK3, RHOBTB1, TNRC18, CCZ1, NECAB2, GAS6, UNC45B, SHANK1, CASZ1, AGO2, COPB2, ZNF83, PICK1, MAPKAP1, NRCAM, PCNX2, ZNF423, DSCAM, ABTB2, CTXND1, RARB, POLR2F, SCUBE1, RPL27A, AGMO, HS6ST3, PNMA8A, GEM, RBP2, MTUS2, PCDH15, NEDD4L, SVIL, DLGAP1, EPAS1, MAN1C1, INPP4B, PMP22, GPR37, P2RY1, SLC12A6, ADCK1, TTC6, MRPS22, PPP3CA, SCARB2, GRID1, PTPRU, EBF1, MAFF, FAM47E, EIF3L, KCTD12, POU2AF1, HDAC9, KLHL26, CRTC1, CDH12, MAP2K4, AARD, GLYATL3, HSPB8, HOXD3, CSMD1, PLCB1, INPP5A, MICALL1, AKAP6, GNG7, SRRM4, ARMC8
Column: 41467_2023_44079_MOESM4_ESM.xlsx-S6_S1-Unnamed_8
Caption: (AWI-Gen)35,36, was used and DNA samples were genotyped with the H3Africa SNP array (Fig. **1**)  Supplementary Data 1-13

Genes (88): CDC27, RPH3A, COL4A1, ACTR1A, ENPEP, PKHD1, SYNPO2L, CDH16, GPBP1, ADCY4, RPL27A, EML1, ZFAND2A, HLA-DMB, CTNNB1, TMEM116, SPON1, FBN2, UNC5C, FGD5, ERI1, WNT2B, TRAFD1, TRPM7, PAX2, CCNT2, TFAP2B, HSF2BP, NOS3, MTMR9, IPO9, ARHGEF17, MRTFA, PBRM1, YES1, SUFU, NRG1, BTN3A1, XKR6, SLC12A2, APOH, GLT8D1, ING1, DEFB136, SLC25A37, MAPKAP1, PPL, STAB1, AKAP13, PTPRJ, MICAL3, BTN3A2, CADM2, BMPR1B, ALDH2, NRCAM, COL21A1, NOX4, ST7L, DCAF4, SLC68A1, ZNRF3, JMY, FHDC1, MYL4, H2BC1, ARHGEF19, ARHGEF18, MYH6, ANKDD1B, CLN8, FER, BRAP, OLA1, PSG1, HOXD3, TRMT11, GPR20, PRDM6, EPHB4, POM121L2, HLA-DRA, HOXD4, EBF1, RABEPK, MOV10, CAPZA1, ACAD10
Column: 41467_2023_44079_MOESM4_ESM.xlsx-S8_Rep-Unnamed_11
Caption: (AWI-Gen)35,36, was used and DNA samples were genotyped with the H3Africa SNP array (Fig. **1**)  Supplementary Data 1-13

Paper: PMC10725455
